Source: Rummagene, which extracts columns of genes from supplementary tables. Genes are given as human symbols even where the study used another organism, and not in the table's order.

Genes (35): AASS CKMT2 SUCLG1 COX5A SUCLA2 IDH3B COX4I1 IDH3A DLAT COXFA4 IVD OGDH DLST MT-CO2 ACSM5 HIBADH COX6B1 HIBCH COX7A1 COX6A1 HADHB UQCRC2 PRDX3 PDHA1 CYCS ATP5F1A BDH1 COX5B UQCRFS1 PPA2 MDH2 ATP5IF1 ACO2 ATP5MK UQCRC1
Column: ECAM2022-5698387.pdf-7-Gene_name

Genes (25): MUTYH ACOT13 COL14A1 DPYSL3 GOT2 GOT1 TUFM FN1 NIPSNAP2 SETD3 KANSL1L S100A10 SLC25A3 PPIB COL12A1 SLC25A4 MYBPH HNRNPA1 SLC25A12 PLP2 SLC25A11 VIM AIFM1 VDAC2 R3HDM1
Column: ECAM2022-5698387.pdf-8-Gene_name

Genes (60): CKMT2 COX6B1 ACSM5 ACOT13 PLP2 GOT2 BDH1 COX4I1 UQCRC2 ATP5F1A MUTYH PDHA1 SETD3 KANSL1L SUCLA2 NIPSNAP2 DPYSL3 MYBPH COL12A1 COX6A1 PPIB UQCRC1 SLC25A4 CYCS SLC25A3 HADHB SLC25A12 COL14A1 COX5B UQCRFS1 IVD SLC25A11 GOT1 OGDH IDH3A PRDX3 ACO2 FN1 COX5A ATP5IF1 IDH3B AIFM1 VDAC2 VIM AASS SUCLG1 PPA2 COXFA4 HNRNPA1 TUFM DLAT DLST ATP5MK R3HDM1 MDH2 HIBADH HIBCH S100A10 COX7A1 MT-CO2
Column: ECAM2022-5698387.nxml--Gene_name
Caption: which alleviated KOA in rabbits, 68 DAPs in AI vs KOA are listed in **Table 1**  The information of differently accumulated proteins (fold change <0.7 or >1.3) in the acupotomy intervention (AI) group vs. the knee osteoarthritis (KOA) groupCKMT2BDH1COX6BCOX7A1COX5ACOX5BCOX4I1UQCRFS1MT-CO2COX6ADAPITATPeF0OATP5F1AATPeF0DATP5IF1NDUFA4QCR2UQCRC1PRDX3MDH2SUCLG1SUCLA2SDH1IDH3AIDH3BACO2DLATPDHA1OGDHDLSTIVDHIBADHAASSHIBCHCYCSHADHBACSM5PPA2KANSL1LR3HDM1TUFMHNRNPA1SLC25A11SLC25A12SLC25A3GOT2GOT1NIPSNAP2SLC25A4VDAC2PLP2FN1VIMCOL12A1MYBPHCOL14A1DPYSL3S100A10MYHAIFM1SETD3PPIBOR10J3CSMDPGER4ACOT13

Paper: PMC9691303
